Paper: PMC7603305
Gene lists read by software from the paper's tables and supplementary files (Rummagene). Names were converted to human gene symbols, whatever the organism studied; row order is not kept.

Column: 41523_2020_201_MOESM2_ESM.xlsx-Supplementary_Table_1-Unnamed_1
Caption: We identified 529 HER2 somatic mutations, including 386 different mutant sites, in **1**  Supplementary Data 1
Genes (752): ABCA13, ABCB1, ABCC1, ABCC11, ABCG2, ABL1, ABL2, ABRAXAS1, ACIN1, ACTB, ACVR1B, ADAM29, ADAMTS12, ADAMTS16, ADAMTS20, ADCY1, ADGRA2, AFF1, AFF3, AHNAK, AKT1, AKT2, AKT3, ALK, AMER1, ANGPT1, ANKRD11, ANKRD27, ANKRD28, ANKRD30B, AP1G2, APC, AR, ARAF, ARAP3, ARFGEF2, ARHGAP29, ARID1A, ARID1B, ARID2, ARID4B, ASMTL, ASXL1, ASXL2, ATIC, ATM, ATP11B, ATP12A, ATP2B3, ATR, ATRX, AURKA, AURKB, AXIN1, AXIN2, AXL, B2M, BAP1, BARD1, BBS9, BCAS1, BCL10, BCL11A, BCL11B, BCL2, BCL2L1, BCL2L11, BCL3, BCL9, BCOR, BCORL1, BCR, BIRC2, BLM, BMPR1A, BMPR1B, BNC2, BPTF, BRAF, BRCA1, BRCA2, BRD2, BRD3, BRD4, BRINP3, BRIP1, BRSK1, BTK, BTLA, C1QA, C1S, C3orf70, C8orf34, CACNA1E, CAMTA1, CAPN7, CARD11, CASP8, CASQ2, CATSPER2, CBFB, CBL, CBLB, CCDC159, CCNA1, CCNB3, CCND1, CCND2, CCND3, CCNE1, CCT5, CD22, CD5L, CDA, CDC73, CDH1, CDH11, CDH18, CDH23, CDH24, CDK12, CDK13, CDK4, CDK6, CDK8, CDKN1A, CDKN1B, CDKN2A, CDKN2B, CEBPA, CECR2, CHD1L, CHD4, CHEK1, CHEK2, CHI3L1, CHN1, CIC, CIITA, CKS1B, CNKSR2, CNTN1, CNTN4, CNTN5, COL5A3, COL9A1, COPS2, CREB1, CREBBP, CRKL, CRLF2, CRNKL1, CRTAM, CSF1R, CSMD1, CSMD3, CTCF, CTNNA1, CTNNA2, CTNNB1, CTNND1, CUL3, CUX1, CYLD, CYP1A1, CYP2A13, CYP2C8, CYP2D6, CYP3A5, CYRIA, DAXX, DDR1, DDR2, DDX3X, DDX5, DHX35, DICER1, DLC1, DMD, DNAH6, DNAH9, DNMT1, DNMT3A, DOT1L, DPP10, DPYD, DRGX, DUSP22, DYSF, EBF1, EEF1A1, EGFR, EIF4G3, EIF4H, ELAC2, ELF1, ELN, EME2, EMSY, EP300, EPAS1, EPB41L2, EPCAM, EPHA1, EPHA2, EPHA3, EPHA5, EPHA7, EPHB1, EPHB2, EPHB6, EPOR, EPPK1, ERBB2, ERBB3, ERBB4, ERBIN, ERCC1, ERCC3, ERG, ERRFI1, ESR1, ETV1, ETV5, ETV6, EXOC6, EXT1, EXT2, EXTL3, EZH2, EZR, F8, FAM135B, FANCA, FANCC, FANCD2, FANCG, FANCM, FAS, FASLG, FAT1, FAT2, FAT4, FBN2, FBXW7, FCGR1A, FCGR2A, FCGR2B, FCGR3A, FGF10, FGF14, FGF19, FGF23, FGF3, FGF6, FGFR1, FGFR2, FGFR3, FGFR4, FH, FLCN, FLG, FLT1, FLT3, FLT4, FMN2, FMR1, FOXA1, FOXL2, FOXO3, FOXP1, FRMD4A, FUBP1, FUS, FXR1, GAB2, GALNT12, GALNT13, GATA2, GATA3, GIGYF1, GINS4, GKN2, GNA11, GNAQ, GNAS, GPC3, GRB7, GRIK2, GRIN2A, GRM3, GSK3B, H1-2, H1-3, H1-4, H2AC11, H2AC16, H2BC11, H2BC17, H2BC5, H3-5, H3C2, H4C9, HCLS1, HCN1, HDAC1, HDAC4, HDAC9, HECW1, HGF, HLF, HMCN1, HNF1A, HOXB13, HOXC13, HOXD13, HRAS, HSD3B1, HSP90AA1, HSP90AB1, HSPD1, IDH1, IDH2, IFNG, IFNGR1, IGF1R, IKBKE, IKZF1, IKZF3, IL21R, IL6, IL6ST, IL7R, IMPG1, INHBA, INPP4A, INPP4B, IRF2, IRF6, IRS2, ITFG2, ITGB3, ITPR1, JAK1, JAK2, JAK3, JARID2, KAT6B, KDM5A, KDM5C, KDM6A, KDR, KEAP1, KEL, KIF13A, KIF26B, KIF5B, KIT, KLF4, KMT2A, KMT2C, KNSTRN, KRAS, KRTAP5-5, L3MBTL1, LAMA2, LATS1, LPP, LRP1B, LRP2, LRP4, LRP5, LRRC7, LRRD1, LRRK2, LRTM3, LZTS1, MACF1, MAF, MAGI2, MAML2, MAP2K1, MAP2K2, MAP2K4, MAP3K1, MAP3K13, MAPK1, MAPK3, MAST1, MAX, MCL1, MDM2, MDM4, MED12, MED23, MEN1, MET, MGA, MIB1, MIER2, MITF, MLH1, MLH3, MMP11, MN1, MNX1, MPL, MRE11, MRPS18B, MS4A1, MSH2, MSH3, MSH4, MSH6, MST1R, MTHFR, MTOR, MUTYH, MYB, MYBL2, MYBPC2, MYC, MYCL, MYCN, MYD88, MYH10, MYH9, MYO3A, NAP1L1, NAV3, NBN, NCAM2, NCF2, NCOA2, NCOR1, NCSTN, NDRG1, NDUFA13, NF1, NF2, NFE2L2, NFE2L3, NKX2-1, NKX3-1, NLRC3, NOS1, NOS2, NOS3, NOTCH1, NOTCH2, NOTCH3, NOTCH4, NPM1, NQO1, NR1I2, NR2F2, NR4A2, NRAS, NRP2, NRXN1, NSD1, NSD3, NTHL1, NTRK1, NTRK2, NTRK3, NUP205, NUP210, NUP93, OBSCN, OCA2, OMD, OR11G2, OR2T4, OR4A15, OR4C6, OR5L2, OR6F1, OTOA, OVCH1, P2RY8, PABPC1, PABPC4, PALB2, PARP1, PAX3, PAX5, PAX7, PBRM1, PC, PCK1, PCLO, PDCD1, PDCD11, PDCD1LG2, PDE4DIP, PDGFRA, PDGFRB, PDIA5, PDILT, PDK1, PER1, PGR, PHF6, PIK3C2B, PIK3C2G, PIK3CA, PIK3CB, PIK3CG, PIK3R1, PIK3R2, PKD1L1, PLAG1, PLCG2, PLEC, PLK1, PLK2, PMS1, PMS2, POLD1, POLE, POM121L12, POT1, POU2AF1, PPARG, PPM1D, PPP1R17, PPP2R1A, PPP6C, PRDM1, PREB, PREX2, PRKAA1, PRKAR1A, PRKCB, PRKDC, PRKN, PRRX1, PRSS1, PRUNE1, PSG2, PSMB1, PSMB5, PSMC4, PTCH1, PTCH2, PTEN, PTGS1, PTGS2, PTPN11, PTPRD, PTPRF, PTPRK, PTPRO, PTPRT, PYHIN1, RAB35, RAB3GAP2, RAD21, RAD50, RAD51, RAD51B, RAD51C, RAD51D, RAF1, RANBP2, RARA, RB1, RBL1, RBM10, RECQL4, RELN, RET, RFC1, RGS3, RHOA, RHOH, RHOT1, RICTOR, RINT1, RNASEL, RNF43, ROBO1, ROBO2, ROBO3, ROCK1, ROS1, RPS5, RPS6KB1, RPS6KB2, RPTOR, RREB1, RSPO2, RUNX1, RXRA, RYR1, RYR2, SBDS, SCUBE2, SDHA, SDHAF2, SDHC, SDHD, SEMA3A, SERPINA7, SERPINB3, SERPINB4, SETBP1, SETD2, SF1, SF3A1, SF3B1, SH3BGR, SH3PXD2A, SI, SLC16A1, SLC22A16, SLC34A2, SLC43A1, SLCO1B3, SLIT2, SLX4, SMAD2, SMAD3, SMAD4, SMARCA4, SMARCB1, SMARCE1, SMO, SMTN, SMURF2, SNTG1, SOX2, SOX9, SPART, SPATA13, SPEN, SPINT1, SPOP, SPRR3, SPSB4, SPTA1, SRC, SRGAP3, SRSF2, SSX1, ST18, STAG1, STAG2, STAT1, STAT3, STK11, SUCLG1, SUFU, SUPT5H, SVEP1, SYK, SYNCRIP, SYNE1, TAF15, TAF6, TAL1, TBC1D5, TBX22, TBX3, TCF12, TCF7L2, TCP11, TEC, TENM3, TERT, TET2, TFE3, TGFBR1, TGFBR2, TGFBR3, THSD7B, TIMD4, TIMM44, TJP1, TJP3, TLE1, TLL1, TLR4, TMEM127, TMEM132D, TMEM247, TMPRSS2, TNFAIP3, TNFRSF14, TNN, TNNT1, TNPO1, TOP1, TOP2A, TP53, TP63, TP73, TRIM24, TRIM51, TRRAP, TSC1, TSC2, TSGA10, TSHR, TSHZ3, TTF1, TTF2, TTL, TUBA3C, TXNIP, TYMS, TYR, U2AF1, UGT1A1, ULK3, UPF3B, USP8, USPL1, VEGFA, VHL, WAS, WASF3, WDR90, WDTC1, WNK1, WNT5A, WRN, WSCD2, WT1, WWP1, XBP1, XPC, XPO1, XPO4, XRCC1, XRCC2, XRCC3, ZFHX3, ZFP36L1, ZFP36L2, ZFPM2, ZFR, ZIC3, ZMAT3, ZNF217, ZNF384, ZNF521, ZNF614, ZNF638, ZNF711, ZNF750
